Paper: PMC12210444
Gene lists read by software from the paper's tables and supplementary files (Rummagene). Names were converted to human gene symbols, whatever the organism studied; row order is not kept.

Column: 13073_2025_1498_MOESM3_ESM.xlsx-Fig_2A-B-Unnamed_2
Genes (5): LGALS9, MIF, CXCL16, CD40LG, IL16
